Paper: PMC10806268 (part 88 of 167)
Source: Rummagene, which extracts columns of genes from supplementary tables. Genes are given as human symbols even where the study used another organism, and not in the table's order.

Column: mmc5.xlsx-h_all_v2022_1_Hs_symbols-Unnamed_270
Genes (709): AAK1, ABCB7, ABCD3, ABHD6, ABL1, ABRAXAS1, ACACB, ACADVL, ACOT9, ACSL1, ACTB, ACVR1B, ADAM11, ADAM15, ADAMDEC1, ADAMTS1, ADGRE2, ADGRE3, ADSL, AEBP1, AGER, AGL, AGPAT3, AGRN, AGTPBP1, AGTR1, AIFM2, AKAP12, AKR1D1, ALG12, ALK, ALOX15, AMH, ANG, ANGPTL4, ANLN, ANO9, AP2A2, APOA1, APOBEC2, APPL2, APRT, ARC, ARFGEF3, ARFIP1, ARHGAP11A, ARHGAP32, ARHGAP40, ARHGEF3, ARID1B, ARL14EP, ARL2, ARPIN, ARRB2, ASAP3, ASS1, ATG14, ATM, ATP11B, ATP12A, ATP2B4, ATP5F1A, ATP6V0A1, ATP6V1F, ATXN2, ATXN3, AUNIP, AURKC, B4GALNT1, BABAM1, BACH1, BAHD1, BAP1, BAX, BCCIP, BCL6, BFSP2, BID, BIN1, BIRC6, BLOC1S1, BMP2, BMX, BOK, BRIP1, BTBD6, BTG2, BUB1, BUB3, C11orf65, C1GALT1C1, C1QTNF12, C1orf35, C2CD3, CABP5, CACNA1F, CACNB2, CADM4, CALR, CAMK2N1, CARD11, CAV2, CCDC186, CCL11, CCL19, CCL20, CCL3, CCL4, CCNE2, CCNT2, CCR10, CD200, CD209, CD44, CD69, CD70, CD81, CDC20B, CDC42EP4, CDC42EP5, CDC7, CDK12, CENPW, CFAP298, CFAP91, CHRD, CLOCK, CLTA, CNOT12, CNOT6, CNR2, CNTN6, COL11A2, CPLANE2, CREBL2, CSRP3, CST4, CTF1, CTNNB1, CTSW, CTTNBP2NL, CUL2, CUL4B, CUTC, CUX1, CX3CL1, CXCL6, CYP19A1, CYP4A22, DAG1, DBP, DCDC2, DCX, DDAH1, DDR2, DDX11, DDX27, DDX3X, DEDD2, DENND1B, DGKE, DGKH, DHFR, DHX36, DHX37, DIP2B, DLG1, DLG4, DLGAP5, DMAC2, DNAH6, DNAJC18, DNAJC27, DNASE1L3, DNM1, DNMT1, DOCK10, DOCK3, DOCK8, DRC4, DRD1, DRD2, DUSP4, DVL1, DYNC1H1, DYNC1LI2, E2F4, E2F6, EDN3, EDNRA, EFCAB7, EFNB1, EGLN1, EGR1, EHD2, EIF3L, EIF4H, ELP5, EMILIN2, EMP2, ENPP1, EP300, EPHA4, EPHA8, EPHB2, EPHB4, EPM2AIP1, EPS8, ERCC4, EREG, ESAM, ESR1, EXOSC4, EXOSC9, EZR, F11R, F3, F7, F8A2, FAF2, FAM20C, FAP, FBH1, FBXO31, FBXO9, FCHO1, FCRL2, FER1L5, FERMT1, FEZF2, FFAR2, FGF14, FGF17, FGF22, FGF23, FGF8, FGFBP1, FGFR2, FKBP15, FLT4, FMN2, FMR1, FNTA, FOLR2, FOXJ1, FOXP1, FSCN2, FSTL4, FXR1, FYN, FZD4, FZD8, GABRB1, GALK1, GATA2, GBF1, GBP6, GGT1, GIP, GMFG, GNAZ, GOLPH3L, GPC1, GPER1, GPLD1, GPM6A, GPR12, GRB7, GRIA2, GRM1, GSK3A, GSX1, GSX2, GTF2A2, GYS1, H2BC14, H2BC15, H2BC8, H4C11, H4C2, HABP4, HASPIN, HCN1, HCN3, HDAC10, HECTD1, HEG1, HES1, HEY2, HGF, HIRA, HLA-B, HLA-C, HLA-DRB4, HMCN1, HNRNPU, HOXA3, HPCA, HPD, HPDL, HSD11B1, HSF1, HSP90AB1, HSPA8, HSPB8, HTR1B, HTR4, HTRA1, IFT54, IFT56, IGFBP5, IL12B, IL1B, IL36B, IL36R, IL4R, INHBA, INPP4B, IRS2, ISL1, ITGA2, ITGB1, ITPKB, ITPR3, JAGN1, JAK1, JAM3, KATNAL2, KBTBD6, KCNJ9, KCNQ1, KCNS2, KCNU1, KCTD11, KIF11, KIF16B, KIF18A, KIF5A, KIT, KNTC1, KPTN, KY, LALBA, LAMA3, LARP4B, LATS2, LCK, LDLR, LDLRAD4, LDLRAP1, LEP, LEPR, LGALS13, LGALS9, LHX1, LIPK, LIPT1, LMNA, LMOD3, LPAR3, LRP2, LRP5, LRP6, LRRC4C, MAP2K2, MAP2K5, MAP6, MAPK3, MAPK8, MAPT, MARCO, MAX, MBLAC1, MCTP2, MECP2, MED24, MEIS2, MINK1, MKKS, MLH1, MNAT1, MOV10, MREG, MT-ND6, MT2A, MTMR9, MYC, MYD88, MYF5, MYH15, MYL11, MYO1A, MYO1H, MYO5B, MYRIP, NAA16, NAPEPLD, NAPSA, NBN, NCKAP1L, NCOA4, NCSTN, NDRG2, NDUFA3, NDUFB10, NDUFC1, NDUFS5, NDUFV2, NECAB3, NEFL, NFATC3, NFATC4, NHERF1, NHERF2, NHLRC1, NKAP, NLGN2, NOD2, NOS2, NPC1, NPPA, NPTN, NR0B2, NR1I2, NRBP1, NRCAM, NREP, NRP1, NUCKS1, NUDT14, NUPR1, OGG1, OLA1, OPHN1, OPRK1, OR10G4, OR10T2, OR11G2, OR13C9, OR1C1, OR4S2, OR51Q1, OR52W1, OR6T1, OR8H3, OSBP, P2RX1, P2RX7, P2RY12, P2RY6, PAFAH1B1, PAK1, PAN3, PARP10, PARP9, PATE4, PAX5, PAX6, PAXIP1, PCDHB2, PDE3A, PDZK1, PENK, PER2, PERP, PEX13, PHF10, PHPT1, PIAS4, PIGF, PIH1D1, PIK3CA, PIK3R1, PIK3R2, PITX2, PLAUR, PLBD1, PLCE1, PLD1, PLD2, PLOD3, PLXNA2, PLXNA4, PLXND1, PML, POLL, POMK, PON3, POU2AF1, PPARA, PPARG, PPIL3, PPP1R3G, PPP2CA, PPRC1, PRAME, PRDM12, PRG2, PRG3, PRKAA1, PRKD1, PRKDC, PRNP, PROM2, PSEN1, PSIP1, PSMF1, PTGDR2, PTGER4, PTK2B, PTPN22, PTPN6, PTPRD, PTPRJ, PTPRM, PYCARD, PYDC1, QARS1, QPRT, RAB11FIP2, RAB1A, RAB27A, RAB3GAP1, RAB9A, RABL6, RAD51D, RAG1, RAP1GDS1, RARB, RASAL2, RASAL3, RASGRP1, RB1, RBBP4, RBL2, RBM20, RBPJ, REM1, RGS18, RGS6, RHD, RHEB, RIMS1, RING1, RNASEH2C, RNF10, RNF113A, RNF126, RNF168, RNF34, RPL10L, RPL23A, RPS12, RPS27A, RPS3, RPUSD3, RSU1, S100A14, S100A16, SAMD4A, SCIMP, SCN10A, SCN8A, SCRIB, SEC16A, SELENOS, SEMA3F, SEPTIN4, SERP1, SERPINA4, SERPINE1, SERPINF2, SF3B5, SFRP1, SGMS2, SGO2, SGPP1, SH3BGRL2, SH3BP5, SHANK1, SHC2, SHOX2, SIRT1, SIRT6, SIRT7, SIX4, SLC10A2, SLC12A1, SLC22A11, SLC25A14, SLC25A20, SLC25A24, SLC34A1, SLC35B4, SLC39A1, SLC39A12, SLC3A2, SLC5A12, SLC7A11, SLFN13, SLPI, SLTM, SMARCA4, SMARCD3, SMPD3, SNCA, SNRNP70, SOAT2, SOCS5, SOD2, SOS1, SP3, SPEM1, SPG11, SRI, SSTR3, ST8SIA5, STIMATE, STK10, STK31, STX4, SULT1A3, SULT1C2, SUMO1, SYK, SYN2, SYNGAP1, TACR3, TAPT1, TARM1, TAS2R42, TBC1D8B, TBX19, TBX21, TBXA2R, TCF12, TCF7L2, TEKT2, TERT, TFAP2B, TFEC, TFIP11, TFPT, TFRC, TGFB1, TIMM10, TLR4, TMBIM6, TMEM161A, TMPRSS4, TMSB4X, TMSB4Y, TNF, TNFSF11, TNRC6B, TNS3, TOMM40L, TPSAB1, TPTE2, TRAPPC3, TRAPPC4, TREM2, TRERF1, TRPC6, TRRAP, TSC1, TSKU, TSPOAP1, TTC21B, TTK, TTLL1, TTYH3, TUBB2A, TWF1, TYROBP, UBE2K, UBE2S, UCMA, UGT1A10, ULK1, UQCC3, USP10, USP17L2, USP24, USP27X, UTP15, VAMP8, VAV3, VEGFA, VPS36, WBP2NL, WDTC1, WHR1, WNT11, WNT3, WNT7A, XCL1, XRCC6, YTHDC2, YY1, ZBTB10, ZBTB20, ZBTB7B, ZDHHC15, ZDHHC17, ZIC1, ZNF175, ZNF570, ZNF778

Column: mmc5.xlsx-h_all_v2022_1_Hs_symbols-Unnamed_271
Genes (702): AARS2, ABCA2, ABCC1, ABCD4, ABHD17B, ACE, ACO1, ACP4, ACSL3, ACTG1, ACTL6B, ACVR1B, ADAM9, ADNP, ADRA2B, AFAP1, AFG2A, AGO1, AGPAT4, AIPL1, AKIRIN2, AKT1, ALDH1L2, ANG, ANO1, AP1B1, APC, APEX2, APLN, APLNR, APOA2, APP, AQP11, ARCN1, ARF4, ARHGAP35, ARHGAP5, ARHGEF10, ARHGEF11, ARID1A, ARL3, ARL5A, ARL6IP1, ARL8A, ARVCF, ASB2, ATF4, ATF5, ATOH7, ATP2A2, ATP2B1, ATP2C1, ATP6V0D2, ATP7A, ATP8B1, AWAT1, AZU1, B2M, B4GALNT1, BABAM1, BICD1, BLM, BMAL1, BMP2, BMP5, BNIP3, BORA, BRCA1, BRD2, BRD7, BRIP1, BUB1B, C1QB, CACHD1, CACNB3, CACNB4, CADPS, CALB1, CALM3, CALY, CAMK2A, CAMK2D, CAMK4, CAMTA1, CARD18, CARD9, CASC3, CASR, CATSPER4, CATSPERZ, CBL, CCDC47, CCDC57, CCDC8, CCDC88A, CCL13, CCL2, CCL21, CCL5, CCN3, CCND1, CD38, CD47, CD72, CDC42EP4, CELF4, CEMIP2, CERS2, CHCHD6, CHFR, CHMP2A, CHMP5, CHP1, CINP, CKAP5, CLASP2, CLEC4F, CLIP1, CNKSR2, CNOT6L, COL11A1, COL14A1, COL25A1, CPEB3, CPSF2, CPSF7, CRACD, CRB2, CREB3L2, CREB3L4, CST5, CTTNBP2, CUL1, CUL4A, CX3CL1, CXCL11, CXCR3, CYB561A3, CYB561D1, CYP4A11, CYP4B1, CYP51A1, CYTH2, DCC, DCP2, DCTN1, DDO, DDX49, DEFA1, DEK, DGKD, DGKQ, DHX29, DHX9, DIAPH1, DIS3, DLG3, DMAP1, DMD, DMTN, DNAH5, DNAH8, DNAJC13, DNASE2, DNMT1, DOC2B, DOCK4, DOCK5, DPH3, DRD2, DRD3, DSTYK, DUSP5, DVL1, DVL2, DYNC1I1, DYNC2I2, DYRK3, E2F5, E4F1, EDNRB, EEA1, EFEMP2, EFNB2, EGFL7, EGR3, EHD4, EIF4A2, EML3, ENG, ENO1, EP400, EPGN, EPHA7, EPHB1, EPHB6, EPO, ERBB4, ERCC6, ESAM, ESR2, EZR, F11, F11R, F12, F8A3, F9, FAAP100, FABP1, FABP3, FAT1, FBN1, FBXL20, FBXW11, FBXW5, FBXW7, FCGR2B, FEM1A, FGF10, FGFBP2, FGG, FHL1, FLT4, FMN1, FMN2, FNDC3A, FNIP2, FNTA, FOLR1, FOXC2, FOXO3, FRMPD4, FURIN, FZD2, FZD6, FZD9, GAPVD1, GATA3, GATAD2A, GBP1, GCK, GDF2, GDF6, GDPGP1, GJB2, GJC2, GLE1, GLRA1, GLRX5, GNB3, GNL2, GOLPH3, GPATCH3, GPM6A, GPR15LG, GRID1, GRIK3, GRM7, GSK3B, GSX2, GTF2B, GUCY2D, H2BC12L, H2BC7, H3C10, H3C4, H3C8, HAND2, HDAC11, HEPH, HESX1, HFE, HGF, HLA-A, HLA-DPA1, HLA-DRB5, HMGB1, HMGCLL1, HORMAD1, HOXA5, HOXB1, HP1BP3, HPCA, HPGD, HRAS, HSD17B1, HSP90AA1, HSPA5, HSPD1, HTR2A, HTRA2, IFI6, IFITM1, IFT172, IFT20, IFT22, IFT46, IFT70A, IGFN1, IL12RB1, IL18R1, IL2, IL37, IL4, IL4I1, IL6, ILRUN, INPP5D, INPP5F, INS, IRF2BP1, ITCH, ITGA3, ITGB1, ITGB3, ITPK1, ITPR3, JAG1, JAK3, JUN, KAT2B, KCNAB2, KCNF1, KCNJ10, KCNK18, KCNK9, KCNMB4, KDM3A, KDM6B, KHSRP, KIF18A, KIF18B, KIF25, KIF5B, KIT, KLHDC2, KNG1, KPNB1, KRAS, KRIT1, LAMA5, LARGE1, LARP1, LARS2, LAT2, LATS1, LAX1, LBR, LETM1, LGMN, LHCGR, LIF, LIMK1, LIPN, LPAR4, LRP3, LRPAP1, LRTOMT, MAGEE1, MAML3, MAP2K6, MAP3K11, MAP3K13, MAPK8IP1, MAPK9, MAPT, MCM8, MDK, MDN1, MED1, MEF2A, MEF2C, MET, METAP1, METTL13, MINK1, MLH1, MOB3C, MORF4L2, MPC2, MPL, MRTFB, MSH2, MSN, MT1A, MT3, MTA1, MTA3, MTMR9, MTX1, MYO1C, MYO1G, MYOC, MYOCD, NAIP, NASP, NCMAP, NDST1, NDUFA5, NDUFC1, NDUFS3, NDUFS8, NDUFV3, NECTIN2, NEDD1, NEDD4L, NEK7, NEUROD4, NFATC4, NFE2L2, NHERF1, NIPBL, NLGN3, NLRC5, NLRP12, NMB, NOTCH3, NPHP3, NPRL3, NPTN, NR1H2, NR4A2, NRG1, NRIP3, NTN1, NTSR1, NUCLEOLIN, NUP37, OPRL1, OR10G7, OR13D1, OR1A2, OR2T1, OR2T4, OR4C6, OR51I1, OR5T3, OTX2, P2RX4, P2RX7, PABPC5, PAK1, PAK3, PALLD, PANK2, PANK3, PAQR3, PARD3, PARD6A, PARN, PARP9, PATZ1, PAX6, PCK1, PDE4B, PDGFB, PDGFRB, PDHA2, PDIA3, PDPK1, PDSS1, PERP, PEX14, PFKFB1, PGF, PIK3R1, PILRB, PIP4K2B, PITPNA, PITPNM3, PKIA, PKNOX1, PLA2G4D, PLA2G7, PLAUR, PLG, PLN, PLTP, PMCH, PNLIP, POU4F3, PPARD, PPIA, PPP2R1A, PPP2R5B, PPP3CA, PRDM13, PRELID1, PRG4, PRKAA1, PRKAA2, PRKAG2, PRKCB, PRKCI, PRKCZ, PRKRA, PRL, PRNP, PRPF19, PRPF39, PSD, PSEN1, PSKH1, PSMC3, PTGES, PTH, PTPN22, PTPRE, PTTG1, PUS10, PYDC2, RAB21, RAB29, RAB3A, RAD23A, RAG2, RAP2B, RARRES2, RASSF2, RB1, RBBP7, RC3H2, RHBDF1, RHOD, RIGI, RILPL1, RIMS1, RIOK1, RIPPLY3, RLN2, RNASEH1, RNF133, RNF213, RNF39, RPAP3, RPF2, RPL10A, RPL36AL, RPS25, RPTOR, RTN4R, RTN4RL2, RTP3, RYBP, S100A10, S100A16, S100A8, SAP30, SBF2, SCART1, SCD, SCN9A, SCNM1, SCNN1A, SEC31A, SEMA4A, SEMG2, SERAC1, SERINC1, SERPINB5, SESN2, SH3KBP1, SHARPIN, SHH, SIGLEC15, SIRT2, SKP2, SLC11A1, SLC12A2, SLC17A5, SLC22A6, SLC25A22, SLC39A5, SLC4A2, SLC5A6, SLC5A8, SLC61A1, SLC6A16, SLC7A7, SLF1, SLX1B, SMAD5, SMARCA2, SMARCAL1, SMARCB1, SMARCC1, SMARCE1, SMG1, SMO, SNAI1, SNAP23, SNX1, SNX4, SNX6, SOD3, SOS2, SPARC, SPART, SPI1, SPIDR, SREBF1, SRGN, SRPX2, SSBP3, SSTR4, ST6GAL2, ST6GALNAC3, STAB2, STAM, STIL, STIM2, STK11, STOML1, STRAP, STRC, STXBP1, SUDS3, SULT2B1, SUPT7L, SURF1, SVIL, SWAP70, SYBU, SYT1, SYT11, SYT13, TAF3, TAF5L, TAFAZZIN, TARDBP, TBC1D22B, TBC1D4, TBK1, TBX18, TCAF2, TCF15, TCF4, TEC, TENM4, TFAP2B, TFRC, TGFB1, TGFB2, TGFBR1, TIFA, TIMM9, TIPIN, TLE5, TLR9, TMC8, TMEM43, TMEM79, TMEM98, TNFAIP6, TNFRSF8, TOPAZ1, TPCN1, TRARG1, TRDMT1, TRIM32, TRMU, TRPM2, TRPV4, TSC2, TSR1, TTLL8, TTLL9, TUBB2B, UBE2E2, UBOX5, UBQLN1, UBR5, UGGT1, UGT1A8, USP15, USP17L27, VAPB, VAV1, VAX2, VCP, VIL1, VRK1, WDR11, WDR59, WHR1, WNT1, WNT2B, WNT5A, WNT7B, WRN, XCR1, YTHDF3, YWHAB, ZBTB7C, ZC3H12A, ZCCHC7, ZFTRAF1, ZIC3, ZNF177, ZNF281, ZNF683, ZNF830

Column: mmc5.xlsx-h_all_v2022_1_Hs_symbols-Unnamed_272
Genes (713): AAMDC, ABCA12, ABCB1, ABCB11, ABCC11, ABL1, ACE, ACLY, ACOT11, ACSL1, ACSL4, ACTA1, ACTBL2, ACVR1, ADGRG6, ADIPOQ, ADNP2, AGER, AGL, AK8, AKR1B1, AKR1C3, AKT1, ALKBH2, ALPK3, ANAPC5, ANKZF1, ANXA1, AOC1, AP1G1, AP2A1, AP2B1, AP3B2, APH1A, APLP1, APOA1, APOA4, APP, AREG, ARHGAP6, ARHGEF10, ARK2N, ARSJ, ASIC2, ASS1, ASXL1, ATCAY, ATF6, ATN1, ATP13A2, ATP1A2, ATP2B4, ATP2C2, ATP6AP1, ATP6V1C2, ATP6V1G2, ATP8B1, AURKC, AWAT2, BAG5, BAIAP3, BANK1, BBS12, BCL11B, BCL2, BEND3, BEND6, BFSP2, BICD2, BID, BMP2K, BMP7, BRCA1, BRCC3, BRD1, BRD4, BTC, BTRC, C1QC, C3orf62, CABP5, CACYBP, CAMKMT, CAP1, CAPN3, CASR, CATSPERZ, CBX6, CCDC88B, CCKBR, CCL14, CCL21, CCL22, CCL7, CCN2, CCNB2, CCNE2, CCT5, CD274, CD2AP, CD34, CDK20, CDK5RAP2, CELA1, CEP104, CFAP184, CFAP43, CHPT1, CISD2, CKAP5, CLEC4E, CLEC5A, CNOT7, COPB2, COPE, CORO1C, COTL1, CPEB3, CPSF3, CROT, CTAGE9, CTBP1, CTCFL, CUL3, CX3CR1, CXCL12, CXCL5, CYP2A6, CYP7A1, DAPK1, DDB1, DDN, DDRGK1, DDX11, DDX21, DDX39B, DDX3X, DEFA3, DEGS1, DENND1A, DEPDC1, DESI1, DHX9, DLG4, DLG5, DLL4, DMPK, DNAH6, DNAH9, DNAJC17, DNMT3A, DPP10, DPP4, DRD3, DRD4, DUOX1, DUSP22, DUSP6, DVL2, DVL3, DYNC1I2, DZIP1, E2F4, E4F1, EBF1, EFNA1, EFNB3, EHD3, EIF2S1, EIF4EBP3, ELL3, EMILIN2, ENAH, ENC1, ENO1, EPHA1, EPHA2, EPHB2, EPN2, EPS8, EPS8L2, ERBB2, ERCC4, ESRRA, ESRRB, EXOSC2, EZR, F12, FAM20A, FAT2, FBH1, FBP1, FBXL3, FBXO42, FBXO7, FFAR1, FGFR1, FITM1, FKBP1A, FLNA, FLVCR1, FMNL1, FMR1, FOXA1, FOXK2, FOXO1, FOXP1, FOXP3, GAA, GAB1, GADD45A, GAL3ST2, GALNT3, GALNTL5, GAS6, GBF1, GBP2, GCK, GCLC, GCNT3, GDI2, GDNF, GGTA1, GHRL, GINS2, GINS4, GIT1, GLRA1, GLRA2, GNG3, GPBAR1, GPER1, GPR132, GPR137, GPR137B, GPR15, GPR157, GPR21, GPRASP3, GREM1, GRID2, GRIK2, GRK4, GRN, GSDMA, GSK3B, GSTP1, GTF2E1, GTSE1, H1-0, H2AB1, H2BC6, H3C2, HAAO, HADHA, HCAR1, HCK, HCRTR1, HDAC10, HDAC8, HEATR3, HECW2, HES6, HES7, HFE, HGF, HHAT, HIF1A, HIP1R, HIPK4, HLA-DPB1, HLA-DRB1, HLA-E, HOXA7, HOXB2, HRAS, HSD17B4, HSP90AA1, HSPA1A, HTR2B, ICAM1, ICAM2, IDO2, IFNLR1, IFT38, IL13, IL21, IL2RA, IL36A, IL6ST, INPP5E, INPP5K, INPPL1, INSC, IPO5, IRF1, ISL1, ISOC2, ITGA4, ITPK1, ITPKA, JADE3, JAKMIP2, JMJD6, JUNB, KCNA2, KCNG1, KCNJ11, KCNQ1, KCNS3, KDM2A, KIF15, KIF21B, KIF5C, KMT5B, KRT1, L3MBTL3, LAMB1, LAT, LATS1, LATS2, LCE1A, LCT, LDHC, LEP, LIFR, LIG4, LONP2, LPL, LRP5, LRRC8C, LRRC8E, LSM5, LTA, LYN, MAD1L1, MAGEF1, MAP2K7, MAPK10, MARCKS, MAS1, MAX, MBD3, MBL2, MBP, MDM2, MED1, MEIS1, METTL16, MFAP2, MFGE8, MFN2, MGAT4D, MID1, MINAR1, MINPP1, MKKS, MLEC, MND1, MOV10, MREG, MRPL45, MT1B, MTA1, MTCP1, MTOR, MTRF1L, MYB, MYC, MYCBP2, MYD88, MYEF2, MYO1D, MYO3A, MYOC, NAA16, NAB1, NABP2, NALF1, NAPG, NAPSA, NBEAL2, NBN, NCALD, NCBP2, NCOA3, NCOA6, NDEL1, NDFIP1, NDN, NDST1, NDUFC2, NECAB3, NECTIN1, NEFH, NETO1, NEUROD1, NF1, NFASC, NFATC2, NFIB, NFKBIA, NFKBIZ, NGF, NHLRC1, NIBAN2, NIPBL, NLE1, NLRC4, NLRP2, NMBR, NMT1, NOAZFP, NOD2, NOM1, NOX1, NOX4, NPHP4, NPNT, NR1H4, NR4A1, NSG1, NSUN5, NTS, NUDT4B, NUP42, NUP62, NXT1, NYNRIN, OGT, OPRK1, OPRM1, OPTC, OR10A4, OR2F1, OR4B1, OR51I2, OR56B1, OR5D14, OR5T1, OR6N2, OR8B8, OSMR, PADI6, PAFAH1B1, PAK2, PAK6, PALLD, PARD6B, PARN, PASK, PAX6, PAX9, PCDH1, PCDH11X, PCM1, PCOLCE, PDE4D, PDGFRB, PDHB, PER2, PEX26, PGR, PHEX, PHF19, PI16, PIK3CA, PINK1, PITPNM2, PIWIL1, PKIB, PLA2G10, PLA2G2F, PLA2G3, PLA2G4A, PLEKHG5, PLG, PLXNB2, PNPLA1, POLM, POLR2D, POU4F2, PPARA, PPARG, PPCS, PPL, PPP1CA, PPP3CA, PPP3CB, PPTC7, PRDX2, PRKCD, PRKCE, PRKCQ, PRKD2, PRKG2, PRKN, PRLR, PROX1, PSEN2, PSMA6, PSMB9, PSMC3, PSMD6, PSME1, PTH1R, PTN, PTPRF, PUM2, PYDC2, PYM1, RAB11A, RAB3D, RAB40C, RAB44, RAB6B, RAB8A, RABGEF1, RACGAP1, RALGPS1, RALY, RAN, RANBP3L, RAP1GDS1, RARA, RASSF10, RB1, RBM11, RBM4, RCE1, RDX, RECK, RELN, RET, RHOA, RHOD, RLF, RNF130, RNF31, RNGTT, RNH1, ROCK2, ROR1, RPGRIP1, RPL3, RPL39, RPP40, RREB1, RRP7A, S100A2, S100A8, S100A9, SAMD4A, SAPCD2, SCARF2, SCN10A, SCNN1B, SCYL2, SDCBP, SEC14L1, SEC31A, SELENOI, SEMA3B, SEMA5A, SERPINB4, SERPINB6, SERPINF2, SETDB2, SF3B3, SGMS1, SGPL1, SHPK, SLA2, SLAIN2, SLC12A2, SLC12A3, SLC16A9, SLC17A7, SLC22A17, SLC22A8, SLC39A14, SLC39A5, SLC4A5, SLC5A1, SLC5A7, SLC7A5, SLC7A6, SLFN11, SLMAP, SMAD6, SMARCA4, SMARCC1, SMARCC2, SMO, SNAI1, SNCA, SNX33, SOCS1, SOCS5, SOD1, SORL1, SORT1, SOX11, SOX18, SOX4, SPAG9, SPIRE1, SPOCK1, SPP2, SPRED1, SPRED2, SQSTM1, SRC, SREBF2, SREK1, SSTR5, STAR, STK11IP, STMN3, STXBP2, SUFU, SULT2A1, SUMF1, SUOX, SUPT20H, SUV39H2, TACSTD2, TAF3, TAFAZZIN, TAOK1, TAOK2, TBC1D4, TBX2, TCF21, TCF7L1, TDP2, TEKT2, TERF1, TGFB1, TGFB1I1, TGFB2, TGFB3, TGFBR2, TGIF2, TGM2, THRAP3, THY1, TICAM1, TIMM8B, TLE1, TMC3, TMEM120A, TMEM98, TMSB15B, TMSB4X, TNFRSF11A, TNFSF11, TNFSF15, TPBG, TRAF7, TREM2, TRIM11, TRIM25, TRIM27, TRIM5, TRIM72, TRPV4, TSC1, TSEN54, TSPAN17, TTBK1, TUBA3C, TUSC3, UBE2J1, UBE2U, UGT1A7, ULK1, USP17L4, USP17L8, USP44, VAMP8, VAV2, VDR, VEGFD, VIP, VMA21, VNN1, VPS4A, VRK2, VTN, WASF1, WASHC4, WDR6, WEE1, WNT10B, WNT2, WWP1, XCR1, XPA, XPO1, XRCC6, YAP1, YWHAE, ZAP70, ZC3H14, ZC3HAV1, ZDHHC11, ZDHHC17, ZFP36L1, ZFYVE16, ZFYVE9, ZNF180, ZNF438

Column: mmc5.xlsx-h_all_v2022_1_Hs_symbols-Unnamed_273
Genes (706): ABCA4, ABCB4, ABL1, ABLIM3, ABRAXAS1, ACADL, ACE2, ACTC1, ACTN2, ACTN4, ACTR5, ACVR1B, ADAM17, ADAMTS1, AFDN, AFG2A, AGRN, AGT, AHI1, AJAP1, AKIRIN2, ALOXE3, ANAPC7, ANGPT1, ANGPT4, ANK2, ANO5, ANO6, ANO7, AP1G1, AP3D1, AP4B1, APAF1, APOD, APOL1, AQP10, AREG, ARHGAP11B, ARHGEF19, ARLN, ARPC5L, ASTN1, ATF3, ATF4, ATF6, ATM, ATP13A2, ATP1B1, ATP5F1B, ATP6V0A1, ATP7B, ATRIP, B2M, B3GNT7, BAG2, BBS4, BCAR3, BCL2, BCL9, BDKRB1, BDNF, BECN1, BIRC2, BMP10, BMPR1A, BRIP1, BRME1, BRPF3, C1R, C3AR1, CACNA1C, CACNG8, CADM1, CAMK1, CAMTA2, CARD9, CARTPT, CASP8AP2, CASQ2, CATSPER4, CAV1, CCBE1, CCL15, CCL23, CCL25, CCL8, CCN2, CCND3, CCNE2, CCR3, CD4, CD70, CDC42EP5, CDON, CEACAM1, CELF3, CELSR2, CELSR3, CEP250, CEP350, CHD5, CHMP1B, CHMP2A, CHSY3, CHUK, CLDN5, CLEC4D, CLEC7A, CNEP1R1, CNOT6L, COLGALT1, CORO1B, COX5A, COXFA4L3, CREB1, CREB3L3, CREB3L4, CRELD1, CRTC3, CRY1, CTAGE1, CTBP2, CTDSPL2, CTSZ, CUL2, CUL5, CX3CL1, CXCL1, CXCR3, CYP21A2, CYP4V2, CYP7A1, DAB2, DAB2IP, DAO, DAPK2, DAW1, DBI, DDB1, DDB2, DDHD2, DDR2, DDX21, DDX51, DEFA4, DENND1B, DENND4C, DHX15, DISP3, DKK4, DMD, DNAH8, DNM2, DNMT3B, DPCD, DPT, DRAXIN, DRC4, DRD4, DRD5, DUSP22, DUSP7, DVL3, DYNC1H1, DYNC1LI1, DYNC1LI2, DYNC2H1, DYNC2LI1, DYNLL2, DYRK1A, EFNA2, EFR3A, EGR1, EHD2, EIF2AK1, EIF2B4, ELANE, ELMOD2, ELOVL4, ENG, ENPP4, EPAS1, EPGN, EPHA3, ERCC5, EREG, ESRRB, EVPLL, EVX1, EXOC1, EXOSC3, EXT1, EZH2, F11R, FABP4, FAM20B, FAM20C, FASTKD2, FBXO2, FBXO4, FCGR2B, FCN3, FGF18, FGFBP1, FGFR3, FIGNL1, FKBP1B, FKBP8, FLNB, FOS, FOXP1, FPGS, FSCN1, FUS, FXYD5, FZD6, FZD9, GALNT3, GATA3, GBP3, GDI1, GFAP, GGT7, GIT1, GJA9, GJD4, GLB1, GLI1, GLI2, GLRA2, GLRB, GML, GNA12, GORASP1, GPAM, GPER1, GPM6A, GPR15LG, GPR183, GPR68, GPRASP3, GPT2, GRIK2, GRIN1, GRP, GSPT1, GTF2E2, GTPBP2, GZMA, H1-2, H2AC7, H2AZ1, H2BC12, H2BC6, H2BC9, H3C3, HADHB, HAGH, HAMP, HAP1, HCLS1, HCN1, HCN3, HCRTR2, HELLS, HIF1A, HIPK1, HK1, HLA-DQA1, HLA-F, HMGB1, HMSD, HORMAD1, HOXA13, HOXB3, HPS4, HRNR, HSD17B10, HSP90AB1, HSPA1B, HSPA4, HSPB1, HTR1A, HTR2C, HUNK, HYAL1, HYAL2, IAPP, ICAM1, IDO2, IFT38, IKBKG, IL10, IL15, IL23R, IL6, IL6ST, ILDR1, IMMP2L, IMPDH1, INO80, INSR, INTS13, IRAK4, IRF4, IRS2, ITGA1, ITPKB, ITPR1, JAG2, JPH1, JUN, JUP, KCNA1, KCND2, KCNH1, KCNJ12, KCNMB4, KCNRG, KDM4C, KDM8, KIAA1586, KIF13A, KIF13B, KIT, KLF7, KMO, KMT2D, KMT5A, KMT5B, KNL1, KRT19, KRT6C, L3MBTL3, LAMA1, LAMB3, LARP4B, LATS1, LCE1B, LDHA, LEF1, LEMD2, LEO1, LEP, LETM1, LGALS13, LLGL2, LMBR1L, LOXL2, LRP2, LRP4, LRP8, LRRC26, LTB, LY96, MACF1, MAEL, MAFB, MAP1LC3B, MAP2K5, MAPK14, MAPK3, MAPRE3, MARK2, MCF2, MED12, MED24, MED29, MEF2C, MEIOC, MEN1, MIP, MKNK2, MKRN2, MLST8, MLXIP, MOXD1, MRC2, MRPL21, MRPS18B, MSTN, MT1E, MTMR9, MTOR, MTURN, MYADM, MYH9, MYO1E, MYO9A, NAA60, NAB2, NAPA, NBN, NCK2, NDUFA1, NDUFA6, NDUFS1, NEDD4L, NEFL, NEU1, NEUROD1, NEXN, NF2, NFATC1, NFKB1, NFKBIA, NGFR, NHERF4, NLE1, NLRC5, NLRP4, NLRP6, NOA1, NOD2, NODAL, NOL8, NOS3, NOTCH1, NPNT, NR1D2, NRIP1, NUDT10, NUDT16L1, NUMBL, NUP153, NUP62, OCRL, ODAM, ODF2, OGT, OPRK1, OR10X1, OR1J2, OR2B6, OR52D1, OR5L1, OR8B3, OR8G3, OR8K1, OSBP, OSM, OXTR, P2RY12, PAK1, PAK3, PANK1, PARP1, PARVB, PBX1, PCDH9, PDE9A, PDK1, PDLIM3, PDYN, PDZRN3, PES1, PHACTR4, PHF1, PIAS4, PIK3C2B, PIK3R1, PIP4K2B, PKD1, PKD1L3, PKIA, PKP2, PLA2G3, PLA2G4C, PLEK, PLEKHA1, PLIN5, PLSCR3, PLXNA3, PLXND1, PML, PNN, PNPT1, PODXL, POFUT3, POLR2G, PON1, POU4F3, PPARD, PPARG, PPM1F, PPP1CB, PPP2CB, PPP2R1B, PPP3CB, PRKAA1, PRKAR1A, PRKCG, PRKCZ, PRKD1, PRKN, PRKX, PRLR, PROP1, PRR5L, PRSS8, PSEN1, PSMA2, PSMA6, PSMD1, PSMD11, PSME2, PTEN, PTK2B, PTOV1, PTPRA, PTPRG, PTPRN, PWP2, PYDC1, RAB7A, RAP2B, RAPGEF2, RARG, RARRES1, RASL11B, RAVER2, RBBP6, RBM11, RBM4, RBSN, RETREG1, RFPL1, RGCC, RGS2, RHBDD3, RHOA, RHOH, ROCK1, ROCK2, RPF2, RPL4, RPTOR, RRS1, RSL1D1, RTEL1, S100A3, S100A9, S1PR1, SAMHD1, SAR1B, SASH1, SCAP, SCNN1A, SCNN1D, SEMA4C, SEPTIN11, SEPTIN7, SERPINB5, SERPINE2, SETX, SFI1, SGIP1, SIRT1, SIX3, SIX4, SKI, SLC12A4, SLC13A2, SLC16A1, SLC16A14, SLC17A6, SLC23A2, SLC25A37, SLC28A3, SLC35G1, SLC39A12, SLC39A8, SLC4A1, SLC5A2, SLC7A11, SLC7A5, SLFN11, SLITRK6, SMAD4, SMAD7, SMARCC2, SMARCD1, SMIM22, SNCA, SNX17, SOD1, SOD2, SOX1, SOX7, SOX9, SPDYE14, SPG11, SPN, SPOCK2, SPOCK3, SPPL2B, SPTAN1, SPTLC2, SPX, SRC, SRGAP3, SRPK1, SRPK3, SSBP3, STAP1, STARD13, STAT5B, STX2, STX8, STXBP3, SULT2A1, SUMO1, SUN2, SUSD4, SUZ12, SYAP1, SYNJ1, TAF1, TAP1, TARDBP, TBC1D22A, TBC1D25, TBX18, TBXA2R, TCHP, TENT5A, TERF2, TGFB2, TGFB3, TGFBR2, TGFBRAP1, THOC6, THY1, TLR1, TMEM167A, TMEM9B, TNC, TNF, TNFSF13, TOR1A, TOR1B, TPRN, TPX2, TRAF6, TRDMT1, TRIB3, TRIM21, TRIM27, TRIM6, TRIM7, TRIP13, TRMT11, TRMT5, TRPC6, TRPV3, TSC2, TSLIG3B, TSPO, TSR1, TTC17, TTLL5, TWF1, UBC, UBL4B, UFL1, UGT1A6, UIMC1, UNC13A, USP17L7, USP17L8, USP7, USP9X, UTP18, UTP23, VANGL2, VPS11, VPS13A, VPS18, VPS33B, VPS35, VSIR, WDR24, WDR77, WHRN, WNT1, WNT10B, WNT11, WNT2, WNT3A, WNT4, WNT5A, WT1, XPC, YES1, YIPF5, YWHAE, YWHAZ, ZBTB49, ZC3H8, ZFPM1, ZNF202, ZNF337, ZNF385A, ZNF485, ZNF638, ZYX

Column: mmc5.xlsx-h_all_v2022_1_Hs_symbols-Unnamed_274
Genes (708): ABCA1, ABCB11, ABHD17A, ABRAXAS1, ACTA1, ACTL9, ACTR3B, ACTR5, ACVR2A, ACVRL1, ADAM17, ADCY1, AGER, AGO2, AGTR2, AHSG, AK5, AKR1D1, AKT1, ALCAM, ANAPC2, ANG, ANK2, ANKIB1, ANO7, ANXA1, AP1G2, APOA1, AQP11, AQP8, ARC, ARF6, ARHGEF2, ARHGEF40, ARL8B, ASH1L, ASIC2, ASPM, ATF7IP, ATP13A1, ATP2A1, ATP6AP1, ATP7A, ATP8B3, AURKA, AURKC, B2M, B3GNT9, BBS7, BCAM, BCL2, BCL6, BCL6B, BCL7C, BET1, BHMT, BIN1, BIRC5, BMP2, BMP5, BOP1, BPI, BRIP1, BTD, BTG4, BTLA, C11orf65, C19orf12, C1S, C3AR1, C5AR1, CACNG4, CACNG7, CADM3, CALHM4, CALR, CAMK1D, CAMK4, CAMSAP3, CARD11, CARD9, CASP3, CAV1, CAV2, CBLC, CBX4, CBY1, CCAR2, CCDC88A, CCL11, CCL16, CCL2, CCL24, CCND1, CCR4, CD163L1, CD302, CD320, CD44, CD74, CD80, CDC73, CDIN1, CDON, CELSR2, CEMIP2, CENATAC, CEP295, CERS3, CHD7, CHMP3, CIPC, CKB, CLASP1, CLASP2, CLDN18, CLRN2, CLTA, CNOT1, CNST, CNTNAP2, COQ5, CPEB3, CPLANE2, CRISP1, CROT, CRYZ, CST6, CTH, CTNNBIP1, CUL1, CX3CL1, CX3CR1, CXCL2, CXCL8, CXCR4, CYBA, CYFIP1, CYP26A1, CYP27B1, CYP8B1, DAAM2, DBNL, DCAKD, DCLK2, DDAH2, DDIT3, DDR1, DEFA5, DGCR8, DHX33, DHX58, DHX9, DIS3, DISC1, DLG4, DLL4, DMPK, DMTN, DNAH9, DNM2, DNMBP, DNMT3A, DOCK3, DPCD, DR1, DRD2, DRD5, DSG1, DSTYK, DUSP8, DXO, DYNAP, DYNC1I1, DYRK1A, DYRK1B, E2F4, EDN1, EFHD2, EFNA3, EIF2AK2, EIF2B2, EIF4G1, ELAPOR2, ELAVL1, ELOVL2, EMC1, EML4, EOMES, EPB41L3, EPHA4, EPHB3, EPS8, ERCC6, ESRRG, EXOC2, EXOSC1, EZH2, FAM120B, FAM20C, FANCA, FBLN1, FBXL6, FBXO5, FBXO7, FFAR3, FGD3, FGF16, FGFR2, FKTN, FLCN, FLRT3, FOSB, FOSL1, FOXRED2, FOXS1, FRMD8, FUCA1, FXYD1, FZD4, FZD5, GAB2, GADD45A, GALR2, GAPDH, GAS1, GBA2, GCH1, GDI1, GFAP, GGT5, GHRL, GINS2, GLI2, GLI3, GLIS1, GLRB, GLRX, GNL1, GOLPH3, GPC2, GPD1, GPX1, GRB2, GRB7, GRIK1, GRIK5, GRIN2A, GRIPAP1, GRM6, GSDMB, GTF2B, GTF2F1, H1-3, H2AC18, H2BC10, H2BC11, H2BC26, H4C15, H4C6, HARS2, HAVCR2, HBEGF, HCCS, HECTD1, HEPACAM, HEXB, HIP1, HLA-DQA2, HLA-DRB1, HLA-G, HMGCR, HOXB3, HPN, HPRT1, HRH4, HSP90AA1, HSP90AB1, HSPA5, HTR1B, HTT, HYAL1, IBSP, ICA1, ICAM1, ID1, IFNE, IFNK, IFT122, IL12A, IL16, IL17A, IL20RB, ILF3, IMPDH2, INO80, INPP5A, INPP5F, INSRR, INTS13, IQCB1, IRAK1, IRS2, ISG15, ITGA4, ITGB1BP1, ITPKB, JAK2, JUNB, KAT14, KCNA2, KCNJ10, KCNJ13, KDM5A, KIF13A, KIF14, KIF1B, KIF3A, KIT, KMT2C, KRAS, LAMA1, LAMA2, LANCL2, LCE1C, LCMT1, LEP, LEPR, LGALS9, LHPP, LHX1, LIMCH1, LIN7C, LMOD2, LOXL3, LPAR4, LPIN1, LPIN2, LPIN3, LPL, LRRTM1, LTBR, LY6E, LYN, MACROH2A1, MAD2L1, MAP2K4, MAP2K5, MAP3K12, MAP3K20, MAP3K4, MAP3K7, MB, MED1, MED13, MEF2A, MEGF8, MEOX1, MGME1, MIDN, MIER3, MITF, MKS1, MMP14, MORC2, MRPL20, MRPL38, MRPL43, MRPS27, MT1F, MTDH, MTMR4, MTOR, MTSS1, MYADM, MYO16, MYO1D, MYO5A, MYO9B, MYOZ1, NAA15, NAA40, NAGS, NANOGP8, NAPG, NCAPD2, NCK1, NCKAP1L, NCKIPSD, NCOA6, NCS1, NDUFA2, NDUFA7, NDUFS2, NEIL2, NEK2, NETO1, NEUROG1, NF1, NFATC2, NFE2L2, NFKBIL1, NGFR, NIFK, NKG7, NKX3-1, NLGN3, NME1, NMRK2, NOC2L, NOS2, NPHS2, NPM1, NPNT, NUAK2, NUBP1, NUDT13, NUDT2, OAS1, OPRK1, OPRL1, OR10D3, OR11H4, OR14A2, OR1J4, OR52H1, OR5D18, OR5M9, OR6K2, OR8A1, ORAI1, OSM, OXT, P2RX1, P4HB, PABPC1, PAGR1, PAK2, PAK3, PARD3, PBX2, PCK1, PCM1, PCYT2, PDCD4, PDE4D, PDGFRB, PDIK1L, PDK2, PDXP, PFDN2, PFN1, PHF11, PHLDB2, PHOSPHO1, PIGM, PIK3C3, PIK3CB, PIK3R4, PITHD1, PJVK, PKD2, PLA2G2D, PLA2G2E, PLEKHA5, PLEKHF1, PLEKHM3, PLK1, PLTP, PLXNB2, PNPLA2, PNPLA8, PNPT1, POFUT4, POGZ, POLR2D, POLR2G, PORCN, PPP1CC, PPP1R15A, PRAME, PRKAA2, PRKACA, PRKAR1B, PRKCD, PRKCZ, PRKDC, PRNP, PROX1, PSEN2, PSMB2, PSMB5, PSMB9, PSMD13, PTEN, PTF1A, PTPN3, PTPRH, PTPRN2, PTPRZ1, QRICH2, RAB11FIP5, RAB7A, RAB8B, RABGEF1, RAD54L, RAPGEFL1, RARA, RASA3, RB1, RBM22, RBM42, RBMY1B, RCAN1, RDH14, RELA, RET, RFX6, RGPD5, RGS2, RGS4, RGS9BP, RHCE, RHOA, RHOB, RICTOR, RIPK2, RLIM, RNF114, RNF125, RNF135, RNF170, ROCK1, RPH3A, RPL10L, RPL5, RPS6KC1, RRAS, RRP8, RSPH6A, RTEL1, RYR1, S100A4, SAMD4B, SCARA3, SCARB2, SCGB2A1, SCNN1B, SCNN1G, SCRIB, SDCBP, SEMA4A, SERPINB8, SFRP1, SGK3, SGSM2, SHB, SHC4, SHH, SHISA7, SIRT2, SIRT7, SKI, SKIL, SLC16A11, SLC16A2, SLC16A6, SLC23A1, SLC24A5, SLC25A12, SLC25A3, SLC25A32, SLC26A5, SLC36A1, SLC39A8, SLC4A7, SLC4A8, SLC6A6, SLF1, SLIT1, SLIT2, SMAD1, SMAD7, SMARCB1, SMARCD1, SMARCD2, SMC2, SMG5, SMPD1, SMU1, SNORC, SNX3, SOCS1, SOD3, SORL1, SOS1, SOX11, SOX18, SPACA1, SPAST, SPATA19, SPDYC, SPHK1, SPHK2, SPIRE2, SPOCK3, SPTA1, SPTBN1, SPTBN2, SRF, SRP54, SRR, SRRM4, STAT3, STAT6, STK39, STOML2, STX8, SULF1, SUPT7L, SYCE1, SYK, SYNJ2, SYNPO2, TAL1, TAOK1, TAP2, TAPBPL, TBC1D24, TBX3, TCF7, TEAD2, TEAD4, TESK1, TGFB3, TGFBR2, TGFBR3, TH, TINF2, TLR2, TM7SF2, TMBIM1, TMED9, TMEM53, TMIE, TMOD3, TMSB10, TNFAIP3, TNFSF18, TNNI3, TNRC6B, TOGARAM2, TP53, TREM2, TRIM25, TRIM29, TRIM60, TRIM62, TRIM67, TRMT9B, TRPM2, TSHR, TSLP, TSPO, TUBA3C, TWIST1, UBE2S, UBN1, UBXN8, UCN2, UFL1, UGT1A9, USP33, USP44, USP6NL, VAMP2, VAMP8, VDAC1, VMA22, VPS25, VPS28, VPS35, VPS39, WBP4, WFDC13, WNT3, WNT4, WNT6, XCL1, XPC, XRCC5, XYLT1, YAP1, YARS1, YBX3, YJEFN3, YWHAH, ZBTB12, ZC3H12A, ZFP36, ZFP36L1, ZFYVE26, ZIC1, ZMYND8, ZNF205, ZNF326, ZNF366, ZNF367
